Paper: PMC10613759
Source: Rummagene, which extracts columns of genes from supplementary tables. Genes are given as human symbols even where the study used another organism, and not in the table's order.

Column: main.nxml--Gene
Caption: (MuRF) 1, and muscle atrophy F-box (MAFbx), also known as atrogenin-1 are presented in **Table 1**  Oligonucleotide qPCR primersHSP27HSP60HSP70HSP90SOD1SOD2GPX1TNFαCRPIL6IL10IL18ATGLLPLACCαACLYFASNIGF1PI3KERK1AKT1AMPKα1mTORp70S6KMyoGMuRF1MAFbx18S
Genes (17): ACLY AKT1 CRP FASN FBXO32 GPX1 HSPA1A HSPD1 IGF1 IL10 IL18 IL6 LPL MAPK3 PNPLA2 SOD1 SOD2
